Gene lists read by software from the paper's tables and supplementary files (Rummagene). Names were converted to human gene symbols, whatever the organism studied; row order is not kept.

Genes (322): RCAN2, ALDH9A1, AQP8, CASS4, FRMD4B, CHSY3, SPINK8, GRB10, ECM1, C2CD4B, EFS, KRT20, EOMES, EMP1, IFITM1, TPM2, CLDN4, TFF3, MGAT5B, TEX19, CHST15, GPR162, HCRTR1, JAKMIP1, ITGB4, CACNA1D, GNG13, ALOX5AP, SPP2, HTR3A, CD55, GPC4, B3GALNT1, PZP, S100G, LCP1, PRSS8, CLDN7, KLHL24, CFC1, SLC39A8, CDH1, KCNIP3, PTK2B, BPIFB6, IER5L, C5AR2, ZNF692, DPYSL4, ENO2, GAS6, TRIM47, ALDH3B1, BMP8A, CDKN2B, CLTRN, AFP, GCNT2, TSPAN5, NUAK2, FCGRT, PRODH, FARP1, TPM1, LYZ, KCNK2, NRXN2, ADGRG6, MYL2, DACT1, TMOD2, FOXA3, KCNG1, PTH2R, ADGRL2, TAF4B, FOXC1, KY, DIO3, ALX1, HBZ, BIRC3, EPS8L2, MARK1, GAST, MYO7A, BHLHE41, AFAP1L2, LRRC8B, PROC, KLHDC8B, SLC39A2, EPS8, PECAM1, KLC4, TMEM35A, H1-6, TET2, PLAT, SORBS1, PRSS23, PLCD4, PPM1J, PDZK1IP1, HSPA1L, BMP2, FBXO2, MYL7, FGB, GPNMB, PAPLN, RGS16, MT1F, SERPINB5, APOA1, SOX4, TGFB1I1, EVA1B, CITED4, SFRP5, FLVCR2, SMARCD3, ADD2, ADM, DNASE1L3, TARS3, EIF4E1B, FBP2, GRIN2C, PDHA2, PDLIM3, PCSK4, SPEG, CXCR4, RAB6B, CCK, TM6SF1, POU5F1, TGFB1, PLEKHA6, SSTR2, TSGA10, ADRA1B, SLC7A7, GRIP2, CPM, CHGB, JAG2, RGS8, ZAP70, APOB, KRT12, GSTT1, PLA1A, CD24, ROBO2, SEMA3F, SERPINB9, LAMC2, RBP4, GSE1, CIMIP2A, ADRB2, VIP, KLK6, CSRNP3, MRO, SH3GL3, TP53INP2, HLA-C, ZIC3, CORO1A, CD6, PRKAR2B, HABP2, FGA, PLAU, LIMS2, GJA3, TBXAS1, PHACTR3, GBX2, CAPN8, LHFPL6, APOA4, LCN9, DBNDD1, MMP25, TMEM178A, NKX6-2, PRRG4, GRAMD4, OCLN, DUSP1, AMOT, NACAD, SLC6A6, EDN2, TFAP2E, RFLNB, NRTN, KRT7, SBSN, CEACAM1, HSPA1B, MYLIP, MMP15, APOC3, SLC26A1, IGSF5, AREG, FOLR1, CD93, FZD2, CYP26A1, GIPC2, HSPB1, TSPO, CD7, TNFSF13, PODXL2, HLA-DMA, WFIKKN2, ANXA1, KIAA1755, NPTX2, SOWAHA, TGFB3, ADAD1, FGF8, ST6GAL1, COL1A1, HAS2, PRNP, EYA2, COL23A1, TRIB2, ZNF467, VIL1, KRT4, COL5A3, ADGRF1, ZEB1, CLCNKB, DGKK, LAMA5, JAZF1, LGALS2, FILIP1L, GALNT13, IGFBP2, REM1, NPPA, CLIC6, F10, COL5A1, ADAM23, SNCB, HAVCR1, ATP1A4, LTB, MSLN, PKP2, CNRIP1, LMOD1, SCNN1G, TMPRSS2, C2, LEFTY2, FOXJ1, CA2, WDR86, GPR27, DACT2, SCNN1A, LYSMD2, CABLES1, TEX12, TACC2, NAPSA, SOCS3, OTX2, ALPK1, PRSS12, AHNAK2, TTR, ALAS2, CXADR, ELL3, CD59, N4BP2L1, NODAL, SPON2, SEPTIN4, CXCL14, TNFRSF17, ONECUT1, PAPPA, TNS1, BMF, MAP1B, NTM, LMOD2, PCSK9, RGS7BP, ITGA9, ACAA1, LHX1, ELFN1, CRIP1, SACS, TAGLN, SCIN, ARHGEF15, NPL, TUBA3E, CIDEB, TMEM163, NKG7, XKR6, CTHRC1, PLAC8
Column: pone.0047629.s015.xls-Clone_3c3-Symbol; pone.0047629.s015.xls-Clone_Cl19-Symbol
Caption: Of these probes, 415 have an available annotation and map to 369 different genes (**Table S1**)  Table – differentially regulated genes during rMAPC-SMC differentiation. (XLS)  Click here for additional data file

Genes (191): MT1F, RAB6B, AHNAK2, CD6, TMPRSS2, TFAP2E, HSPA1B, EPS8L2, ARHGEF15, CYP26A1, IFITM1, SNCB, TGFB3, ALPK1, SORBS1, TEX19, TTR, PHACTR3, BMP8A, BHLHE41, FARP1, CXCL14, GSTT1, ATP1A4, CITED4, SACS, CD24, ALDH9A1, GBX2, PDHA2, FBXO2, NACAD, BPIFB6, DACT1, KLK6, FBP2, SMARCD3, B3GALNT1, PDLIM3, CLIC6, GRB10, GPNMB, TSPAN5, VIP, SEMA3F, TMOD2, KCNG1, HAVCR1, SLC39A8, DUSP1, EFS, ADGRL2, PRSS23, CXADR, NKG7, TGFB1, EOMES, CDH1, FGA, SERPINB5, GPC4, HSPA1L, ADD2, CNRIP1, CLCNKB, DIO3, ITGA9, SLC6A6, ENO2, NPTX2, FILIP1L, TARS3, CRIP1, CHGB, KY, ZNF467, SPINK8, CA2, CDKN2B, HBZ, AMOT, TAF4B, PECAM1, CEACAM1, TSPO, CSRNP3, PTH2R, ST6GAL1, IER5L, CLDN4, SPEG, LCN9, LCP1, GCNT2, PROC, AFAP1L2, GJA3, KRT7, TPM2, TAGLN, NRXN2, TP53INP2, TNS1, ADGRF1, GAS6, CASS4, CTHRC1, PCSK4, COL1A1, ADAM23, EMP1, TUBA3E, IGFBP2, JAZF1, NKX6-2, OCLN, LIMS2, CFC1, PLAC8, ADAD1, MRO, GNG13, ADRB2, LHFPL6, POU5F1, HSPB1, ELFN1, FCGRT, HTR3A, LMOD1, FZD2, KLHDC8B, PRODH, FGF8, EPS8, GPR27, SOCS3, H1-6, TNFSF13, PRSS12, TSGA10, PRSS8, AQP8, PZP, PTK2B, NODAL, TET2, TMEM178A, SOX4, NPL, CLDN7, FLVCR2, SH3GL3, DPYSL4, TEX12, LMOD2, GPR162, SERPINB9, PODXL2, REM1, ANXA1, C5AR2, TRIM47, TGFB1I1, EVA1B, MAP1B, SEPTIN4, GAST, LAMA5, PDZK1IP1, PLA1A, KCNK2, GRAMD4, ADRA1B, ZEB1, CHSY3, PRKAR2B, APOC3, EIF4E1B, BIRC3, ADGRG6, COL5A1, CD7, NUAK2, TPM1, HLA-DMA, PRNP, RCAN2, OTX2, SCIN, NAPSA
Column: pone.0047629.s015.xls-Common_in_SMC-Symbol

Paper: PMC3482188
